Gene lists read by software from the paper's tables and supplementary files (Rummagene). Names were converted to human gene symbols, whatever the organism studied; row order is not kept.

Genes (6): CNTN1, CNTN2, CNTN3, CNTN4, CNTN5, CNTN6
Column: 415_2024_Article_12694.nxml-Table_1-Protein_gene_name; 415_2024_12694_MOESM1_ESM.xlsx-Table_S1-Unnamed_2

Paper: PMC11588959
